Gene lists read by software from the paper's tables and supplementary files (Rummagene). Names were converted to human gene symbols, whatever the organism studied; row order is not kept.

Genes (8): TJP1, ACTB, CLDN9, AKT1, IL13, IL26, CLDN1, OCLN
Column: 40104_2025_1221_MOESM1_ESM.docx-1-Gene

Paper: PMC12164073
